Paper: PMC6936254
Gene lists read by software from the paper's tables and supplementary files (Rummagene). Names were converted to human gene symbols, whatever the organism studied; row order is not kept.

Column: rsob-9-190141.nxml--DEG
Caption: 2. Next, we performed network statistical analysis on the PPI relationships of the DEGs. **Table 2**  Top 20 most highly connected protein nodes within the protein–protein interaction (PPI) network. Bold and italics in the table represent upregulated and downregulated DEGs, respectively. Degree represents the degree of connectivity of the genes in the networkMAPTMCAMTRIB3NCF2PDE4B
Genes (5): KDR, PPARA, CXCL8, NOS3, VWF

Column: rsob-9-190141.nxml--DEG_1
Genes (5): CSF2, CD36, CD34, NES, CCL2

Column: rsob-9-190141.nxml--DEG_2
Genes (5): PTGS1, ASNS, PDGFB, PTGIS, NOX4

Column: rsob-9-190141.nxml--DEG_3
Genes (5): NCF2, MAPT, PDE4B, TRIB3, MCAM

Column: rsob190141supp1.xlsx-DEGs-Symbol
Caption: All differentially expressed genes list
Genes (276): PCED1B, EFNA1, CLIP3, ASAH2, CD34, MMRN1, MUSK, DMBT1, PIK3IP1, CPE, HSD17B14, TMEM71, DBP, HEY1, DKK3, ST6GALNAC1, PLEK2, PPP1R3B, IL17RD, PMEL, RGS5, BMF, CEACAM20, TNFSF15, ITGA10, SYNGR1, FCGRT, TESK2, EVI2A, CD177, ADGRA2, CXCL8, DISP2, NOX4, ABCA8, ENAM, TFPI, REPS2, PPARA, DHRS3, COL12A1, HLA-B, ANGPT4, OTOA, CACNG6, CYP2U1, FAM131B, PTGS1, CRACD, SH3BP5, DHCR24, FXYD1, MAPT, SPTBN4, JPH4, PLEKHG6, F11R, ABHD17C, PPL, CST1, FAM222A, HIC1, NES, ATAD3B, FGA, PTP4A3, SULT1B1, GPNMB, PDLIM1, ATG9B, CSF2, SYCE1L, DENND6B, IRAK2, PITPNC1, CFAP53, MDGA1, PDGFB, AMOT, ACP5, STC1, KCND1, CLEC2B, GPR17, THEMIS2, ADAMTS7, SH2D5, GIMAP4, TRAPPC6A, TMEM200C, HOXB3, RCOR2, TXNIP, CFAP57, ALDH1A1, SLITRK4, NOPCHAP1, APLN, IL4I1, CHAC1, CACNA1A, CASP1, TACSTD2, HOXD4, SLC29A4, DEPP1, CCN5, KDR, CFAP58, PIGZ, CCL2, MMP10, MOV10L1, CADM4, CRTAC1, CTSO, EXD3, EFNA4, PAQR8, ST3GAL5, LOC728743, IFI44L, KLHDC8B, LIPG, HKDC1, VWF, ARSG, GSDMB, THSD4, KCNAB2, FBXO36, APOL3, CPA4, SNED1, FRAS1, RASGRP3, YPEL1, MLIP, LTBP1, NCF2, KCNK3, SCUBE1, SETD6, IGFBP3, ASNS, CD74, ZDHHC11, PTGDS, JAG2, SIRPB2, YPEL4, NDUFB1, PSG4, TMEM158, BST2, ZNF521, SGIP1, SLC12A5, SEMA3E, JUP, CST4, TFPI2, DOK3, CYP1A1, SELENOM, EEF1A2, PRR22, ABCB4, MSRB2, FAIM2, FAM131C, CAMK2B, CD36, CD82, IGSF23, CHST1, ITGA11, BGN, ALDH1L1, RASA4, LHPP, ZC3H6, CRYL1, ACSF2, DLL4, LYVE1, PALM, TRIB3, CFAP45, EFEMP1, MCAM, ARNT2, BFSP1, OVGP1, SPTBN5, FAM174B, TP53I11, DYSF, KCNU1, MRC2, MAP2, GPR155, KLF9, SAXO5, MMP11, UGT8, SLC7A5, IL20RB, ADSS1, FBXO32, NRROS, MDK, PTGIS, RELN, GBP2, AMN1, NEBL, RPL22, CDCP1, APOBEC3H, SH2D3C, CALCRL, C1QL1, H2AC6, FAM24B, TUBB2A, MTUS1, KCNMB4, CCM2L, NUDT6, PDK4, STON1, PPP1R16B, ZNF467, RGCC, PLSCR4, KLHL24, VAT1L, NOS3, PLB1, PLA2G4C, TXLNB, FAM81B, KRTAP4-8, SMAD1, PDE4B, MUC15, HLA-DRA, ERO1B, SYNGR3, IL33R, NOXA1, GBP4, RHOF, MROH6, IFITM10, TUBB2B, SAMD13, PSAT1, P4HA3, DORIP1, WHRN, FERMT1, NPR3, CCDC92, SLC1A4, CABLES1, SORBS2, MAP3K7CL, CXCL1, INKA1, NTNG2, CELSR2, SLC1A5, DPM3, TEX19

Column: rsob190141supp1.xlsx-DEGs-alias
Caption: All differentially expressed genes list
Genes (8): FAM222A, DENND6B, DDX5, NOP56, RGCC, THEMIS2, SERHL2, CCM2L
